Paper: PMC8519444
Source: Rummagene, which extracts columns of genes from supplementary tables. Genes are given as human symbols even where the study used another organism, and not in the table's order.

Column: pone.0258626.s014.xlsx-sheet-Inferred_Gene
Caption: that those genes are actually related to each cancer. The results are shown in **S9 Table**  The examination of evidence sentences supporting top 10 genes related to three cancer types, inferred by KGED.(XLSX)  Click here for additional data file
Genes (26): NPY CD36 HIPK2 CASP3 CYP26A1 NFKB1 IGF1R BCL2 CD9 MYCN NKX2-8 PARP1 TOP1 ACSL1 SRSF5 GDNF FADS2 STRA6 SAG GPT BID TPI1 RET ABCC3 NR5A1 FXYD1
